Gene lists read by software from the paper's tables and supplementary files (Rummagene). Names were converted to human gene symbols, whatever the organism studied; row order is not kept.

Genes (7): BUB1 DAD1 EIF2S1 NOTCH2 PGK1 PPIA TCF7L2
Column: Supplementary_Table_S1.xlsx-Supplementary_Table_S1-Table_S1_The_coefficients_and_statistical_significance_of_the_prognostic_genes_in_univariable_Cox_model
Caption: Supplemental Material, Supplementary_Table_S1 - Comprehensive Characterization of Circular RNAs in Neuroblastoma Cell Lines  Click here for additional data file

Paper: PMC7533920
